Paper: PMC12756274
Source: Rummagene, which extracts columns of genes from supplementary tables. Genes are given as human symbols even where the study used another organism, and not in the table's order.

Column: 41598_2025_28827_MOESM1_ESM.pdf-2-Code
Genes (5): C4A, C6, C2, C3, C5
